Paper: PMC3152320 (part 2 of 2)
Gene lists read by software from the paper's tables and supplementary files (Rummagene). Names were converted to human gene symbols, whatever the organism studied; row order is not kept.

Column: supp_gkr028_Koeppel_Supplemental_Table_VI.xls-Regulated_genes_with_or_without-Unnamed_6
Caption: Supplementary Data
Genes (238): EFHC1, ARHGAP22, CCN4, TIMP2, ROR2, EEF1G, CSNK1E, SLC6A16, FHOD3, SMC6, POLR1D, MAPK4, PSAP, YPEL2, TXNDC16, POLR2B, HNRNPAB, NCALD, S100A6, MAP2, COLEC12, PRKAG2, FIG4, PDE3A, ZDHHC14, PEDS1, PCDH7, BAIAP2, CPSF7, PLEKHA7, ANKRD28, FRMD3, FAM169A, CLMN, WSCD2, SUMF1, PAK2, EBF1, FBXO32, DBNDD1, SEC14L1, PREX1, MTIF3, WWTR1, IFT25, NREP, FADS2, SYNJ2, PABPC4L, MCC, FBXO3, CCDC3, CHN2, ZBED8, TBPL1, LARGE1, SREBF1, PATJ, RPN2, RUNX3, DENND5A, RAB14, PDLIM1, EXOSC5, JPT1, SNX7, CFDP1, LRIG3, AFF3, FIGNL1, CD70, CD86, ABLIM1, WDR70, DYNLRB1, ZNF57, MFSD11, CACNA1C, HLCS, NKAIN2, RBKS, CTTNBP2NL, NUP155, C11orf58, AUTS2, TG, STX18, PPP2R5C, TSPAN18, NFIA, GABRE, OXTR, DROSHA, COL27A1, NPNT, ASRGL1, KCNF1, NDRG1, SUPT20H, SNCAIP, SEPTIN11, ALG5, INPP4A, FGFR2, ABCA3, SUGP2, OXSR1, PDIA5, HOMER2, NSG1, CFAP298, ALCAM, IKZF3, MAPK8IP3, ZEB2, PTPRS, SIPA1L1, LAMA5, LHX4, NDUFA5, IKBKB, VCAN, RPS14, PDCD4, SLU7, LINGO2, SEMA3E, AKAP6, EBNA1BP2, LRRC4C, NALCN, FOXO1, PDE8A, TANC1, TAF15, YES1, STK17A, PTPN13, UBE2H, PIGU, DPH2, SBF2, AKIRIN2, MSI1, BACH2, NRP2, SRI, S100A4, SLC26A11, JAKMIP2, RBMX, CAMK1D, UQCC1, SLC2A12, COL1A1, GNG12, PALD1, KAT2B, DAPK2, RNF175, FADS3, PLXNA1, KLF13, FN1, NINL, SS18L1, SEMA4G, SCFD2, PRKCA, CAMK2N2, TPP1, RAC1, IGFBP7, RERE, MEIS2, PLEKHA4, RHOT1, PCDH9, SLC39A11, PPARD, THEM4, EXOSC8, HIP1, TSPAN12, B4GALT6, COCH, FRMD6, TRPS1, AFAP1, MLF2, KLF4, SEC16B, CTIF, DYNLT2B, TPCN1, LIMCH1, BAZ1A, MYO6, CNKSR3, RAB7A, TMEM63C, BORCS7, VSNL1, OSBPL9, CSTF3, UBXN7, SPCS2, ZDHHC5, COL24A1, SLC35D2, CAMK2D, CCDC102B, ACSL1, FRMD4A, STAU2, ELAVL2, CGN, RBM6, ITGB5, RSRC2, CD59, ETS2, HTRA1, HS3ST3A1, PRKN, GLRX2, METTL25, CA11, MAP4K4, TMED10, IGFBP5, PARD3, NCKAP1, DNAJC1, ACSS2, CLSTN2, HHIP, FADS1

Column: supp_gkr028_Koeppel_Supplemental_Table_VI.xls-Regulated_genes_with_or_without-Unnamed_7
Caption: Supplementary Data
Genes (1264): LRRIQ3, AGO1, RIC8A, IRF1, AP2A2, DOT1L, RGS20, METTL13, CGAS, MBNL1, MYCBP2, GBP2, NMU, BRIP1, SLC38A4, MT2A, SLC50A1, HES1, U2AF1, SPRY1, MYO1E, XPO1, TNRC18, SMG1, LEMD3, ARAP1, CLU, C2orf42, PPP1CA, TSPAN7, PTPRU, ST3GAL2, CFL1, KDM5A, TFRC, DKC1, STRN, TAX1BP3, FERMT1, IQGAP2, TUBB6, REV3L, MGAT5, MYBL1, DNAJC8, TNRC6B, NCAPD2, GOLIM4, COL6A1, CARD19, EIF4G1, SH3TC2, FCHSD2, KLHL36, MTOR, CHID1, SH3RF2, CNTN6, RARB, AIFM2, MRPS34, NIBAN1, ARMH4, RBM4, CYP1B1, ALDH1A3, MACROD1, JUN, GTF3C5, ATF7IP, MRPL49, KMT2C, ARL2, CRAT, LRR1, FDX1, TGFBR1, TJP2, SLC4A7, EMC3, NIPAL3, PYGL, RNF217, CD83, SPECC1, POMK, ADAM19, NIN, TAGLN2, MED13L, MID1IP1, TRAF3, KIFC3, NUP160, ZNF654, MSH2, ACTG1, KLHDC7A, CDS1, FAS, SLC35E1, BCAP31, INTS4, AGFG1, TM7SF2, NLN, CCDC15, DCBLD1, KRTCAP2, ZMYM1, NEMP2, AKR1B1, VAT1, TUBA4A, CHST7, XYLT2, CYB5R1, CGB8, CEP85, BCL2L13, EXPH5, TAF6L, ZDHHC3, KITLG, RP2, ARCN1, CEP250, CNRIP1, PMAIP1, AMOTL2, TIGD3, SLC2A1, ACTN1, MTHFD2, EFEMP2, AXL, SPOUT1, KCNJ15, SLC9A1, DTNBP1, CAP2, CDC25A, SFN, TPM1, POLR3C, ROBO1, NFAT5, DEAF1, DAP3, CDKN2D, NCLN, BAG3, B4GALT1, CIMIP2A, AEN, IL27RA, ZMIZ2, TM4SF19, FRMD8, SART1, ZNF638, YARS1, PHLDB1, SPR, TMEM223, PIP4K2C, TMEM160, RUBCN, RNH1, RPA2, FAABTP, CNOT1, CASP7, CAV2, ZW10, ATG2A, PSMB7, RANGAP1, RBM14, ARL6IP6, AASDHPPT, NFU1, BTBD7, SLIT2, CD274, ALMS1, ANKRD39, MEGF8, AHNAK2, WDFY2, PLCB4, OXGR1, GLI3, CSK, TPM4, TRAF4, NR3C1, RPS7, TCOF1, EPHA3, NECTIN4, CHMP1A, SPTAN1, USP2, GFOD1, PLPP3, PGBD1, NUP93, DHX8, NAGK, TONSL, MAP1B, PAFAH1B2, COQ4, TPI1, TMEM40, TNRC6C, KRT80, TUBGCP3, TBL1XR1, BBX, POU2AF1, HMGN1, TIMM17B, WNK3, THBS1, AP1B1, MEPCE, SLC20A1, ENOPH1, PTX3, SREBF2, COL6A3, NUP205, NECAP2, TMEM47, SYNM, PHRF1, LOXL4, SF3B3, NT5E, EFEMP1, MYH9, SNX17, PTGFRN, IQGAP1, TAGLN, TP73, ATP6V0D1, SLC25A25, ADCY3, MAPK14, LY6K, LIMK2, KARS1, MRC2, ZNF697, TMEM109, FIBP, HTR1D, CHKA, SERTAD2, MEIS1, BCAR3, EIF2B2, CANT1, RBM7, PMM1, FASN, ASCC2, RACGAP1, RAB11FIP5, CDK9, NHERF1, BIRC2, DNMT1, PSMG1, ARHGEF1, PEG10, SLC66A2, PLK1, CLASP1, SHROOM2, DDX10, CDK2AP2, ZNF460, ERH, FOXK2, DTL, ZNHIT2, ACTA2, ATAD2, CPSF1, CHST6, CC2D2A, PUM1, MED15, LLPH, TATDN2, RNF128, CLOCK, MAML2, UBAC2, TAS2R31, MMACHC, FUT4, TPD52, MIGA1, SIRT3, LRRC17, MAMDC2, BACE1, IRAK2, CAMK4, ANXA1, CDKN2C, PXDNL, CBX2, NUMA1, BICD2, NOSIP, KIAA2013, MTHFD1L, QDPR, NAIF1, SETX, IRAG2, IL11, PPP2R5D, CLCN4, SH3PXD2B, SF3B6, PUF60, ALKBH1, SLC9A7, PTPRK, DGKG, SLC8A1, HSP90AB1, XPR1, RPN1, DDI2, PPP1R8, INPP5B, ENPP1, NCOA1, SNRNP40, FNBP1, NDUFV3, METTL24, BMS1, PTPN11, CSPG4, MEGF6, MOB1A, PDLIM3, SUCO, IFITM3, ARHGAP20, MCAM, PSMD13, MXRA7, PRKACA, PUS7, PABPC1, FDXR, SPATA18, PLCD3, ITSN2, POFUT1, ARK2N, RPL11, SLC7A8, PAK1, XRCC3, IP6K3, ENDOG, MAP2K1, CBR3, EHD2, COX8A, B4GALNT3, ADCY9, LCOR, PIDD1, MRPL14, ZNF548, RAB34, PTGER2, MIF, PRDX6, EIPR1, VWF, FXYD5, ZNF217, RFTN1, NDUFS8, EFNB1, FBXL14, IER5, RNPEP, FAF1, DOCK10, MAF1, TMEM179B, APOL6, EIF2AK4, WNK1, SLC7A5, FAU, TNPO3, SLC39A10, SPINDOC, SDC4, SCPEP1, ABHD2, MCUR1, TEC, OTUD7B, ZFHX3, SLC25A22, EFR3A, NIPAL4, NFKBIA, GTF3C2, CD302, NPC1, TWF2, FUCA1, APBA1, SLC66A1, GPI, FBL, ZC3HAV1L, CDON, DPF2, RBFOX2, EPHA5, RALBP1, FLCN, BMP2K, SANBR, DHDDS, EYA1, CABIN1, TEAD1, PNPT1, COX7A2L, ZFHX4, CAPN12, PXN, FGD1, GPX1, TBL1X, DYNC2I2, STIM2, HIF1A, JHY, TTC27, UBR5, ARL6IP4, IL24, EPHX4, INKA1, NPAT, DCPH1, FJX1, DPAGT1, ROCK2, NDUFB10, MLH3, PTN, RHBDL3, BABAM1, BIRC3, DST, CENPO, TANGO6, SERINC2, STYK1, UBE2O, WDTC1, ANKHD1, OAF, TGFB1I1, PAFAH1B3, C19orf47, SV2A, CYTH3, PSMB4, VCL, LYN, LAP3, CTNS, MTMR6, NT5DC1, NDUFC2, SH3BGRL2, FBN1, ZNF608, SLC35E3, SLC12A4, NFKB1, LRBA, RNF43, COG1, ID1, CCND3, PSKH1, STBD1, PPFIBP1, CLSPN, OLFML2A, HRAS, PPP2R1B, FGGY, USP3, PHACTR1, BZW1, ACOX1, SRGAP1, APAF1, PSMB10, HTRA2, MICALL1, MPRIP, DUSP5, AHDC1, AAK1, FGF1, DYNC2H1, TACC3, ADAM15, TMED9, PRICKLE2, EI24, ARHGAP1, HMBS, CYBRD1, MVK, MGLL, GID8, RTN4, KLF5, REXO1, SACS, BDKRB1, PDK1, FDFT1, HHIPL2, NOTCH2, PAK1IP1, GRK3, SIPA1L2, CIZ1, GDPD5, ZFR, TOR1B, SH3RF1, GARRE1, BMPR2, SORT1, PHLDA3, FTH1, POGLUT3, EXOSC2, KIF2C, TSR2, XPOT, CYB561, UBXN2A, HRNR, SLC7A1, CENPA, MRPS16, BNC2, ATM, MAD1L1, SNRNP200, FUNDC1, JADE3, KIF18B, AGBL5, SIK2, RFX7, DARS2, DEK, PCK2, TIMM50, MRPL53, PADI4, CACNG4, XYLB, TAF12, MAGEC2, MORC2, BOC, NDUFAF8, RDX, PIP5K1A, AP2B1, RAB8B, MICOS10, H2BC11, ID3, CRIM1, BAZ1B, VTI1B, EP400, UBXN1, PICALM, SH3BGRL3, SUSD1, ZNF227, MAP7D3, HMGCL, LEMD2, ZCCHC17, PTHLH, RPA1, RASSF5, GEMIN4, PPP1R12A, CYBB, EIF2B4, CPA4, GDF15, PKN2, DIAPH1, GFPT1, KPNA6, NARF, EIF3I, VAPB, S1PR2, ATP5F1E, GOT1, IFNAR1, PTAFR, SETD5, PRDM1, VPS11, FAM219A, STOM, PDLIM7, S1PR5, TRAP1, RPL8, ASL, SSH2, AFF2, HENMT1, SNRPD3, RAD54L2, CLIC6, SERBP1, XPO6, SPATA31H1, RPL12, UQCC3, IL10RB, SGK1, STARD10, COBLL1, C7orf57, ZNF134, TIMP3, THBS2, PPM1B, KIF5A, FOXS1, DGKD, CKAP2, G6PC3, DOCK9, ABCB1, ATP2B4, MTFMT, PTPRJ, DENND1A, FLOT2, PHLDA1, SYVN1, CUL1, IP6K1, MDM2, YTHDF2, PIEZO1, GUCD1, MYO9B, LHFPL2, ITGB8, PPM1G, SLC27A4, ARFGEF2, PRKDC, ZNF41, COLGALT2, GLRX5, CPSF4, ARPC4, NF1, CHD7, B3GNT2, SPTBN2, UBE4A, ACTN4, MAPK1, HELLS, TBC1D4, EXOSC7, MSRB1, CDCA5, ASB6, SMAD7, NMT1, ANK1, SLC7A11, PARVG, EPHA2, TINAGL1, LMAN2L, ZSCAN31, TRIM25, MYPN, ALDH4A1, CASK, PHC2, ALG8, ASXL2, PPP1R14B, PCSK7, NEDD9, SOD3, PGAP1, ZBTB44, COL5A2, MB, MYO5A, RGS17, ACTL10, CHAC2, WDR74, CEP78, RC3H2, HNRNPUL1, NAV3, SAP130, TPX2, HELZ, JARID2, MAPKAP1, SAC3D1, UBTD1, NUP188, WRNIP1, PDCL, LARP1, ORC1, SYT12, NEDD4L, ANKS1A, EPHX1, POLR2G, AKIP1, MANBAL, SRPRA, TOMM34, SLC16A7, FAT1, ANKRD12, ZDHHC18, SLN, SP6, SHMT1, TMEM123, BRAT1, CDK5RAP2, FRYL, ADGRG1, MDFI, SMC1A, SOCS5, HSPG2, ARHGAP35, APLP2, BIN1, TBC1D13, LRRFIP2, MED12L, ZFPL1, FAM184A, MYO1B, GDE1, DNM3, ANKRD11, RLF, UBR3, QSOX1, CEBPZ, CCNF, HNRNPLL, PPP2R1A, ITGA3, NEMP1, AMBRA1, ARHGEF26, PPIE, EIF4A3, SUPT5H, MRPL41, ITGA6, SLC35F2, SIGMAR1, GMDS, PSTK, S100A11, GRB10, AKT2, PSMC4, HTT, PTPRR, IRAK3, SOX5, LRPAP1, B4GALT7, TUSC3, CAD, GPR107, VDR, GPN1, CXADR, SSX2IP, GMEB1, GHITM, DNMT3B, MDN1, CCDC134, CEP164, ZNF428, FKRP, CD44, IARS1, TGFBR2, KLHL15, INA, E2F7, COPE, NXF1, ARHGEF16, KIF1B, AHR, MGST1, INTS7, SLC5A6, ATOH8, LDB2, URB1, TMBIM1, GNG2, CCDC124, C2CD2L, KEAP1, HSPB8, FOXN2, SRBD1, AP1M1, LANCL3, BDKRB2, AACS, SMG7, NCKIPSD, NCOA7, GPR176, STT3A, DLX6, TP53I3, SHROOM3, LGALS3, NLRC5, SLC25A39, MREG, CDC42EP3, HEATR5B, LDLRAD2, PQBP1, PITPNM1, CORO1C, ANXA3, ZC3HC1, RGS3, AGMAT, SYTL5, EML4, FUS, BTN3A1, DYNLL2, MID1, FOXM1, LAMC1, PTRHD1, AFTPH, BTG2, AKT1S1, H1-4, RASSF3, PSRC1, TBC1D7, GLG1, MAZ, SCARB1, TLN2, BOP1, PPP4R3B, SEMA3A, FNDC3B, FEZF2, ADORA2B, LIF, NDUFAF3, UBR4, PREP, EIF3B, LIN54, ZC3H12C, RNF214, ENO2, TCIRG1, GALM, GPAA1, DDX31, ICAM1, EVC, PLAU, H2AX, SOS1, EIF3L, PMVK, CACNA1G, EXTL3, MGAT1, POU2F3, ORC6, KCNK3, FCMR, KLHL21, ZHX3, ITGA5, GPR3, TROAP, GTF3C4, BTN2A1, HADHB, NDST1, EFTUD2, SPTB, STOX2, NCAPG2, GMNN, PRKAA2, TGFB2, DCLK1, CLCN5, PPP3CA, AP2S1, SLX4, HAUS7, DNAH11, CALD1, BET1L, TBC1D2, RAPGEF1, SLC3A2, TSKU, H4C5, ZNF483, CBL, FOXRED1, FKBP2, PNPLA2, RPS6KA1, PTTG1IP, KCNH1, MPP1, SLC30A8, AIP, PMF1, DYNC1H1, ADNP2, ABT1, DOK1, PNKP, CNOT12, POM121, PEX13, H2BC5, BCAT1, PCMT1, NTMT1, SUV39H1, ZBTB2, CCDC88A, SFXN5, EIF1AD, EXOSC4, GBP1, LDB3, RPTOR, LAYN, CYREN, KNL1, TXNRD1, ANKFY1, ENC1, DUSP16, CBFB, HIRA, AFG3L2, LSM4, STK10, MRTFA, SLC1A5, HK1, CADM1, GNS, TCF4, NDUFB6, PLCH1, DHX37, PRNP, SCAMP3, FBN2, AMPH, TOB2, BMP4, GEM, TTLL4, NRG1, SLC35A2, SNX27, IFFO2, SLC39A14, CPM, TMTC3, HMGA2, PANX1, DOLPP1, OTUD5, RAD9A, MUS81, BAK1, PIK3R1, RCN1, FBXL18, SLC26A2, DAG1, IPO11, CLPB, SLC19A1, ACTB, TUBA1C, SLC47A2, ELAPOR1, RAB6A, TRMT61A, LONP1, ROBO3, PRSS12, ZNF106, PEX26, SIDT2, EGR2, STAT1, DUSP1, SDC1, IMPDH2, RCC2, KDM6A, PKMYT1, HSPA4L, ATP6V0C, PRMT7, CREB3, WDR4, NELFB, PTPMT1, OSBPL6, EEIG2, HYOU1, SYK, ABHD12, CC2D1B, PFDN1, LRRC8A, SULF1, EPHB4, TEX2, AKAP12, THSD1, DFFA, TRIP6, SNX8, PSME4, SIRAL1, MRPL11, DHRS13, ARSJ, FAM3A, BLTP3A, MTMR2, PSAT1, TMC6, ABL1, TLCD4, INHBA, BRI3BP, HDAC9, E2F2, MPHOSPH9, PAGR1, ZBTB3, VCF1, LUZP1, RPS19, ANAPC7, PTDSS1, PLS1, ATP2A1, CRYZ, ALPK2, ACER3, ACTR2, IPPK, PLAC8, TIRAP, MCM8, STIL, LETM1, F3, SLC25A1, SLC25A45, RNASEH1, ATP1B1, PROCR, ARID1A, PRELID2, VASH2, TMTC1, MTRFR, PREB, CERK, MTMR1, PHIP, PANX3, GLIS1, MAP7D2, DAPK1, WDPCP, FBXW7, UCP2, PLK2, MECR, PTCD1, TPCN2, SETD1B, USP28, SOD1, CPT1A, SBF1, BSCL2, PRR11, DZANK1, DDX54, STX5, TXLNA, SEMA4F, TNFRSF9, SORD, ALDH1L1, ME1, STXBP1, DGKH, JAG1, NOL9, LMNA, ZNF417, INO80D, SLC4A4, USP34, TSEN15, PLEKHM2, CAPN1, YKT6, PTPRG, FAT2, GPR87, F2RL1, NDUFV1, ATAD2B, SLCO2A1, RPLP2, SNX19, ATRAID, KANK1, PCBP1, RPS2, PHC3, TMEM201, ZFP36L2, THADA, MRPL4, SLC48A1, SLC38A3, EPCAM, DISP2, CSRP1, CPEB3, NDFIP2, AMIGO2, CAV1, GGT1, ZBTB46, SLC37A2, S100A10, BIRC6, PRKACB, ERMP1, MRPL38, GRPEL2, INPP4B, PHGDH, DTD1, NUMB, BANF1, PLA2G15, EXOC3, AMPD3, PTK7, PEX14, RASGRP3, EED, RABGEF1, SPA17, PEAK1, GPD2, CLTC, AP2A1, SEMA4B, ZZEF1, ATP2B1, G3BP1, SEC16A, ZNF804A, USP48, CLMP, G6PD, MGA, SLC30A7, SLC39A4, ZNF418, EFHD2, VANGL1, CACHD1, NCOR1

Column: supp_gkr028_Koeppel_Supplemental_Table_VI.xls-Regulated_genes_with_or_without-Unnamed_8
Caption: Supplementary Data
Genes (1256): FOLR1, WIF1, MTX2, PCDHGB1, EYA2, HNRNPK, DYNC1I1, DEDD, NBN, ACAD11, PZP, SNX3, RHOBTB1, CGREF1, LIN9, MCM3AP, TERF2IP, EVA1A, SDAD1, CPSF6, PXYLP1, NRBP2, ZNF655, METTL9, PLXNB1, SLC37A1, TXNL4A, MAGEF1, PCBP3, SRP72, CACNB4, ELOVL6, ZNF207, SMARCA2, MTREX, ZMYM5, MEIOB, TAGAP, TARDBP, ZNF280D, MARCKSL1, RPS27, BPNT2, PCDHGA3, C1R, EPYC, CAMSAP1, SRP9, UBE2D3, TTLL1, RPL39, GLOD4, KBTBD11, DMTF1, HFM1, PCDHGB6, GNAI1, BCL2L11, EEIG1, PROSER2, CDC7, RPL37, METTL17, ARHGEF3, RSPH3, CD99L2, NEBL, NAGLU, RSPH1, GBE1, RSU1, FBXL2, CSRP2, PCDHGA2, ZC3H14, RRP15, BASP1, ANO5, SLC25A33, NDUFB1, ZDHHC9, SLITRK6, SYNCRIP, DOCK3, CSNK1G3, ABHD13, TRIM8, CDC27, A2M, KHDRBS2, SCN8A, SCIN, CTNND2, CD63, ARID1B, RPL32, POMT2, ANKFN1, AMBN, ST13, HS2ST1, FUT8, DOCK6, RMC1, NHLRC3, OPA1, IWS1, SCAMP5, RNF141, RPS8, SLC7A6OS, F13A1, DOCK7, FOXA2, BRSK1, FILIP1L, F2R, AHCYL2, TMEM132A, GFM1, CYFIP1, DNAJC15, MMP14, RPS21, ANKRD45, MUC1, IFI27L2, DENND11, CACNA1A, CD36, ERMARD, ARRDC3, KBTBD6, CHKB, GCNT1, AZIN1, USP42, BMP6, LMO4, RPS6, ANO4, MAGOHB, XYLT1, WWP1, RHOQ, BTG1, NDUFB5, CDK2AP1, LY6E, MAN2A1, CNNM4, CARD6, RNF145, DLX1, PCDHGA10, CDCA7, FAM117B, ARL3, EMC2, PEX11B, GRAMD4, FYN, CNOT8, SSUH2, SLC49A4, SPATA6, USPL1, CTHRC1, SPSB4, PSMD1, DOCK4, GALNT11, NAALADL2, MRPL3, RPS6KC1, HDHD2, ITGA10, SERP1, MBLAC2, OTUD7A, DNTTIP2, GTF2E1, ABCC5, GUF1, CFAP97, FANCC, PCDHGB5, INTS6L, CD47, ECHDC1, PCCA, VPS41, CADM2, PIN4, TULP4, ZNF3, KLHL2, NCOA3, FXYD6, CERS6, IQCB1, GPBP1L1, USP33, MAN1C1, RSRC1, PCDHGC3, MFN1, OSBPL8, LEO1, COMMD9, TANK, RPS12, LAPTM4B, PPM1E, RAB22A, SEL1L, LNX1, FXR1, GNG4, INTS3, GALNT17, CNTD1, ZFYVE9, IFITM5, RND3, CEBPG, RBL2, MEPE, SEPTIN5, NCAPH, MIER1, MEX3B, MRPL13, ADRA1A, ADCY5, NDUFA12, UBE2J1, RBP4, SMPDL3A, ZDHHC17, SLC37A3, WDR27, APBB3, GJA1, SRP14, NUDT11, ZNF107, SUSD4, SLC27A2, AMOT, SYNC, MCTS2, EMB, KLF3, SPDL1, AHI1, RARS2, MTMR12, PLXNA4, ENOX1, RNF13, TEX10, MTERF2, OMD, COL3A1, CCT8, PCDHGB4, ZNF148, REPS1, AGO2, MICU1, MCU, OSGIN2, SGMS2, EXOSC10, ISM1, BUB1B, OCRL, EPM2AIP1, ZNF532, TTC3, MYL1, VPS36, NFE2L2, TBX2, SOX4, CLIP3, FERRY3, KIF21A, ARHGAP28, STK24, SNTB1, ACBD3, SPNS2, CCDC59, CAPZA1, COL14A1, FARP1, WDR35, CYRIB, MYNN, TLE2, SLC25A36, EZR, NFATC1, C14orf132, STK36, RMDN2, ZNF585A, FNDC1, METTL21A, UFC1, B3GNT5, SDC3, GHR, NUB1, MRPS28, ABCC3, DYNC1LI1, HECTD2, SLC12A2, PRIM2, GFRA1, SLC25A13, SH3BP5, EML3, STON1-GTF2A1L, PPIA, HAUS1, TEAD2, NEDD8, MIS18BP1, DSTN, EXTL2, ARHGAP12, DIO2, AP3M1, SLC38A2, SLC18B1, ALG13, PELI2, NDNF, SOST, NT5C2, CDH12, NUDCD2, ATP2C1, DLX2, MBD4, SLC25A32, FIP1L1, UTP3, PPIB, COL11A1, SMURF2, LAMA4, GPBP1, CCDC174, TRIM5, IQSEC2, ADGRD1, ALG14, YIPF3, RCN2, P2RY11, TRAPPC8, GK5, RBIS, PRPF38B, ENAH, SGCB, XRN2, IFTAP, SEC61A2, BDNF, HDLBP, GLIS2, PLXNB2, DIPK1B, ZNF281, SCAF4, FOXP2, ZSCAN23, VAMP1, CHML, PRORP, PLEKHA6, MAGI2, PHOSPHO1, ETFA, PI15, S100PBP, ZNF195, CPNE5, HBP1, ADGRB2, PCDHGA4, LPAR1, LUZP2, MPC1, ATP5PF, MPDZ, BAHCC1, TNFRSF21, SUMO2, UBAC1, TOP2B, SRPK2, MAF, SLC29A4, DNAH10, AKR1A1, PCDHGA9, SASH1, ARL6IP5, ASPH, GOLM1, HLTF, C1S, BAIAP2L1, PIP4K2A, ZFP37, PHF2, KBTBD2, ATP11C, CPT1B, PCDHGA5, CMTM6, MLC1, EIF1, TMEM260, HUNK, TXNDC5, CDKN1B, AKAP8L, WDR5, ZNF611, LIMA1, STIM1, ALDH7A1, DNAJA1, HNRNPDL, NOL4, PPIC, TMEM168, NIPSNAP2, CDC42SE2, EPAS1, PSMD6, PPFIBP2, TXNDC9, DCUN1D1, HACD2, ZACN, TMC1, MBTD1, ST8SIA6, LPAR2, STAG2, PALMD, FAT3, FST, ASAP2, SENP5, RIGI, SYNGR1, DDX42, TRIB1, NME2, POLI, NDFIP1, SLC4A3, DCC, UACA, DYNC1LI2, MIX23, SGSH, UBFD1, PCDHGA8, RXRA, RCAN1, LSAMP, GTF2H3, NCOA5, SEC61A1, CLK1, MAML3, FAM89A, MME, CFAP263, ARHGAP5, LEF1, HIPK1, TCF12, EIF3G, NFIB, CACNA1H, IGF2R, KCND2, SNX9, ATPAF1, UBE2E3, ASIC1, RBPMS2, CRTC3, ANOS1, TUG1, RPS20, PCDHGB2, ING4, REV1, ALX4, MVP, CCDC117, HSDL2, ITFG1, INTU, FAM177A1, ADAMTS5, BRD7, SFT2D1, COL26A1, QSOX2, ATXN10, TRPM7, ADAMTS10, PHC1, CSPP1, FLRT2, ADGRA2, TRMT10C, ZNF235, ZDHHC13, TMCO1, ZNF175, PROM1, TSPAN3, PCDHGA12, SOS2, TFAP2A, GALNT13, LONRF2, SOX6, RASSF2, TCF3, ZNF385B, NEFH, API5, AK3, AP3B1, BTG3, KIF26A, DIPK1A, LGR4, CEP63, NME1-NME2, MAP3K7, GOLPH3, TNFRSF19, PHF3, SMPD3, HEG1, EIF2A, FUBP1, PSMB5, DVL3, C1QTNF1, SPAG16, FHL1, TTC7B, C1GALT1, IFITM2, MEF2C, OPN3, AFDN, ZBED5, SPG21, CCNJL, EIF4A2, WDR5B, XXYLT1, ZNF251, KCNB1, TRIM2, RHOB, ANKRD13C, TMEM59, DAPL1, TMEM117, SAMD5, MRRF, SLC44A3, RPL36AL, IVNS1ABP, GNB1, USO1, TOM1L1, SOX9, EMC10, FAM124B, KIAA1217, KBTBD7, RASA1, MTRF1, SPACA6, PRPF40A, WDR41, R3HDM2, FYTTD1, PGGHG, TSG101, PTH1R, IPO7, TEPSIN, HDAC1, INSR, DGLUCY, SYTL2, P3H2, CEP162, SYNPO2, RPS6KA6, TMEM69, PCMTD2, EIF3H, BID, PIK3CA, UBE2F, SMARCAD1, GMPS, UQCRC2, RPS29, TOX, E2F5, TIGD1, MPPED2, BMF, MORF4L1, TMEM9B, WWC2, ALAS1, SCOC, OXR1, ABHD6, C8orf76, TMEM179, APBB2, NDUFAF6, WIPI1, UBL3, UTP23, LANCL1, FIBIN, MIMS2, EPHA4, GPC3, TSLIG1, SFRP4, CPE, NPHP1, FGD5, TMEM44, SLC25A12, IER3IP1, SELENOH, GNPTAB, JAG2, UFSP2, ANKRD6, PRKAA1, KLF6, GSTT1, SATB1, HS6ST2, PDE4D, WNT10B, STAG1, CDIN1, MYC, LUC7L2, ITK, TIPARP, DCUN1D4, B4GALNT4, SUMO3, MND1, ASXL3, ZBTB1, NRN1, TARS3, VASH1, NRIP1, CPEB4, ELL2, NAP1L1, DAB1, MTNAP1, EXOG, ASTN1, SSBP1, FNTA, ICA1L, BCL7A, ZNF438, SPIDR, PLXDC2, SUB1, ORC2, MYD88, MBOAT2, GMPR2, FAM135A, HECA, VEZT, KCNH3, IBSP, TMEM107, NUAK1, DELE1, HAS2, GYG2, ARL15, SCUBE1, TNFSF9, MRPL44, BCAS3, NLK, ARF1, BCL2, CEP43, TMTC2, NDUFAF5, ARID4A, ELMOD3, CRLS1, TXNIP, CPNE1, SPATS2, DYNLT1, KCNH2, COL10A1, CUL3, AKIRIN1, SOD2, KIFC2, NAV2, RTN1, APP, QKI, MTTP, CEMIP2, DDX20, FBXW8, FAM171A1, COTL1, COPS3, RAB2A, NIFK, RAP1GDS1, TM9SF4, HS6ST1, PCP4L1, RAI14, DERL1, LYSMD2, RPS4X, MAP3K20, LRATD2, OGFOD1, GTF2F2, LTAP1, MARK1, CNDP2, SGSM3, STAT3, ZXDB, AAMDC, USP25, MYT1, COMT, PCDHGB3, WASL, SUPT3H, ETFRF1, BBS2, VWA8, PCDHGA6, CTNNA1, EGFLAM, TRIQK, ADGRL2, CTNND1, FRAS1, SSBP3, SSB, BCR, ZNF33B, MACROH2A2, TAF11, CMKLR2, SLC12A5, TFG, ENKUR, COPS2, DTX4, DHRS3, ZMYND8, PLD5, KIF5B, ITGB1, TMSB10, SND1, KLHL24, NADK2, TXLNB, C12orf57, CNOT2, XPNPEP1, RRAGB, PTK2, ACADM, ENG, CLIC5, RAG2, MRPL47, UMPS, PCNX4, PCDHGA1, CCDC40, AGPS, TAC3, SDC2, ATF6, LRP2, GDI2, IMMP2L, CEP83, SLC39A6, PRPF39, SPARC, EFCAB13, SCML1, RIC1, ZMYM2, ENHO, KCND3, IFIT5, UBXN8, HMGCS1, YBEY, CIPC, SCAPER, MRPS30, HAT1, DBN1, VPS8, DOK6, EVI5, CLIP4, USP16, FAM120C, CISH, ELOVL4, FAR1, DAAM1, TPST1, ABI1, GAA, DEPTOR, C10orf71, RHEB, ZZZ3, MOSPD1, SPATA7, MAP4K5, SEC24B, GULP1, TTC1, COL12A1, METTL5, MIEN1, SDR39U1, ODAD2, TLE5, PTCH1, TMEM181, TRIM4, ELFN1, DDX47, SOCS2, MTBP, CDH15, DENND2A, SRPK1, TMCC3, HSPH1, SPART, GYG1, PTPN12, GALC, SEC22A, SLC30A9, TAF3, SKAP2, LRRC58, PCMTD1, NDUFS4, AGAP1, GSK3B, COL22A1, CORO2B, RFC1, CABP4, SLC6A8, NASP, ZNF639, MACROD2, ESF1, SERTAD4, MICAL1, GTF2B, ITGB3, ZC3H15, PIR, CDC14A, PRDM2, ZNF580, CHD1, CTDSPL, SGCD, HMMR, GOLGB1, ELMO1, DCK, TMEM167A, NMT2, ANGPT1, KERA, SLC8A3, GSE1, CNTN4, MAPK9, MRPL42, NIPA1, ZSWIM6, ITGB3BP, RPL27, CHCHD2, MGAT4A, OPTN, RNF187, PCDHGB7, SUCLG1, ZNF44, ZBTB8A, LYRM4, RFC4, RANBP3L, GUSB, JAK1, SERAC1, CSF1, MTMR10, PIEZO2, CBX5, GALNT15, CCNJ, TBC1D32, TJP1, DLX5, TMED2, ARPC5L, PLS3, MAP3K4, NDUFV2, NPR2, NUCB2, TMEM52, CD55, TCF25, VIM, DHX29, TMEM68, PCBD1, YWHAE, TMBIM4, TTK, FARSB, CADM4, GOLPH3L, BCL3, TBX18, BAMBI, BCAS2, SERINC1, AGK, PIGP, ACYP1, SSBP2, POFUT2, NEMF, TGM3, PLEKHA5, CAST, VPS45, SLC7A2, ZCCHC7, PPM1D, UBASH3B, UBE2N, BCAP29, PRL, SNX22, TMEM263, PTPRZ1, ZNF384, ATP6V1C1, PCDHGC5, ZNF692, UNC5C, CENPT, HS3ST3B1, KRCC1, ZC3H8, DYNC2I1, ZNF277, GANAB, NUFIP1, PDZD8, HK2, DHX40, LMCD1, SMYD3, AIG1, RUFY3, EIF2B5, CYYR1, HEXB, NRP1, PDE5A, RPS6KB1, C3orf70, P3H1, HIGD1A, DLX3, NETO2, ATP13A3, IDI1, PEX1, MARK4, EIF2AK1, CCDC14, PRTG, KPNA1, UBP1, IGFL3, OXCT1, RNF152, VPS13B, TOX2, MYO16, GLCCI1, RNGTT, LAMP1, EXOC5, BMPR1B, CTNNA2, RUNX2, WIPF1, FMNL3, S1PR1, MELTF, LUM, TIMM17A, TMEM267, DLX4, P4HTM, TM2D1, SHISAL1, KRAS, MTSS2, PDXK, FOXJ1, FSTL1, EIF3E, MYSM1, MYLK, MLLT10, RAVER2, SESTD1, ABCA1, GNAS, PLA2G4B, PCDHGC4, NUBPL, TRIM65, CDC42EP4, IQSEC1, MUC13, RNASEK, RAB11A, RHOA, RAB6B, DEUP1, TRIM32, SEC61G, DISP1, JPH1, EPDR1, POLQ, GGT7, RCBTB1, ARHGAP17, SLC1A3, COL5A1, AMD1, DYNLL1, CNTN1, DNAJB4, LAMB1, GALNT14, KCMF1, UBE2G1, RUVBL1, TOX3, PAICS, OSTM1, TTC33, CLASP2, C17orf75, VWDE, SCUBE3, CHD3, MRPL1, FBXO9, RNF146, SLC7A6, TMEM169, WDR19, RMI1, CPLANE1, UHRF2, DDN, TSPYL4, PNN, RPP38, PRB2, SLC25A3, CPQ, EIF3J, LRRC39, PSD3, RIMS1, CEACAM1, ZNF84, BAG5, ATL1, DOCK1, DCLK2, HSPBAP1, ARRDC4, CPNE4, CEP290, R3HDM4, SRP19, MBIP, WDR37, VAMP2, ENPP2, APPBP2, CCT6A, RABL3, SNAP25, MXI1, N4BP2L2, WDR17, N4BP1, RWDD1, PHF20L1, TSSK3, NR2C2, NRXN1, ST6GALNAC3, HACD1, KALRN, TMEM230, ZMYM6, AUH, TMA7, SNAP23, ANK2, CTDSPL2, FZD5, PPP1R9A, PRKAR1A, USP6NL, PHTF2, SLC9A2, EXOC7, BUD31, ADGRA3, COL13A1, RRAGD, EML5, PTBP3, RALA, PABPC1L, TMTC4, WSB1, ASIC2, ZNF488, SENP6, PRR16, PIK3C3, PMEPA1, MCUB, CTNNB1, PNISR, CETN2, STAG3, OCIAD1, IFITM1, RBBP4, SDHAF3, UIMC1, HNRNPA1, GPC4, PSMD14, SLC25A21, UBA2, GALNT3, RNF139, EPB41L5, IQCE, TRMT13, PKIG, RPL5, ZNF25, LARP6, PLEKHO2, HGSNAT, DLD, MOCS2, DBT, RIMKLB, NUDT5, WRN, SNX6, PCDHGA7, RMP64, SSR4, CCAR1, CSTPP1, ODC1, ARRB1, SLC6A15

Column: supp_gkr028_Koeppel_Supplemental_Table_III.xls-Sheet1-Unnamed_7
Caption: Supplementary Data
Genes (5): TBXT, RUNX1, E2F1, RREB1, TP53

Column: gkr028.nxml--Gene_name
Caption: close proximity to combined TAp73α/AP1 binding sites are linked to tumorigenesis or malignant growth (**Table 4**)  Known function of TAp73α target genes with an AP1 motifRNF43NEDD4LCDK6IL1RAPPAI-1RIPK4GAP43SDC1NGFR
Genes (9): GAP43, NGFR, NEDD4L, RNF43, CDK6, IL1RAP, SERPINE1, SDC1, RIPK4
